Paper: PMC10760960
Source: Rummagene, which extracts columns of genes from supplementary tables. Genes are given as human symbols even where the study used another organism, and not in the table's order.

Column: jci-134-173564-s114.xlsx-Fig_2B-Patient_ID; jci-134-173564-s114.xlsx-Fig_2D-Unnamed_2; jci-134-173564-s114.xlsx-Fig_2D-Unnamed_7; jci-134-173564-s114.xlsx-Fig_2F-NaDVF_-100_mV; jci-134-173564-s114.xlsx-Fig_2F-NaDVF_150_mV; and 1 more
Caption: Supporting data values
Genes (6): C5 C3 C6 C7 C2 C4A

Column: jci-134-173564-s114.xlsx-Fig_3-Patient
Caption: Supporting data values
Genes (7): C9 C3 C6 C7 C4A C5 C2

Column: jci-134-173564-s114.xlsx-Sup_Fig_5B-Patient
Caption: Supporting data values
Genes (5): C5 C3 C2 C7 C4A
